Paper: PMC11117624
Gene lists read by software from the paper's tables and supplementary files (Rummagene). Names were converted to human gene symbols, whatever the organism studied; row order is not kept.

Column: antioxidants-13-00507.nxml-Table_1-Antibody
Genes (12): BAX CAT GPX5 MT-CO2 NDUFB8 OPA1 SDHB SIRT3 SOD1 SOD2 UQCRC2 VDAC1
